Paper: PMC6613242
Gene lists read by software from the paper's tables and supplementary files (Rummagene). Names were converted to human gene symbols, whatever the organism studied; row order is not kept.

Column: 13059_2019_1749_MOESM6_ESM.xlsx-Sheet1-Unnamed_1
Caption: motifs are over-represented within differentially opened teloHAEC ATACseq peaks following TNFα treatment (Additional file **6**)  Transcription factor binding motifs that are represented in ATACseq peaks profiled in NT or TNFα-treated teloHAEC. (XLSX 16 kb)
Genes (38): ZBTB33, IRF5, NFKB1, E2F1, GLIS2, NFKB2, CEBPE, HSF2, SIX1, ELK4, IRF9, ATF7, ESR2, RFX3, ZBED1, EGR3, KLF16, LMX1A, LMX1B, NFYA, HINFP, TBX21, IRF8, TFDP1, HSF1, IRF4, HOXC10, EGR2, TFE3, ETV1, ZBTB7B, SP8, KLF14, ZBTB7C, RFX2, RFX5, E2F4, RFX4

Column: 13059_2019_1749_MOESM11_ESM.xlsx-HiCloops_ATAC_RNAseq-Unnamed_4
Caption: chromatin regions and genes linked by physical 3D interactions and eQTL results (Additional files **11**)  Hi-C loops between open chromatin regions and gene promoters in teloHAEC. The regulatory elements were defined using ATACseq data. (XLSX 187 kb)
Genes (276): H2AC6, FBXW2, SNX21, SRM, WWP2, FAM171B, NCOA6, SLC22A5, PRSS36, TIMM44, SEPTIN9, PPM1G, PAIP2B, TPX2, ICA1L, BMP8A, GABARAPL2, FNDC4, PBRM1, C2orf68, NEK9, ULK4, PGGHG, UBL7, RNF181, SLC35C1, PNPLA2, BROX, TRPC4AP, BNC1, ARHGAP1, MIEF2, MEGF9, EDC3, CMC1, VEZT, SEC61A1, WDR82, EIF4B, PHIP, BTBD1, RAPSN, GAPVD1, TMEM52, STYX, C1orf122, SPCS1, SWSAP1, ZNF638, CCDC92, CSK, RYK, SLK, CSTB, MADD, IFT172, ARL3, AGTRAP, VPS37B, SCYL1, NT5DC2, TOM1L2, PABPC1, CLTC, NOA1, USP39, TCF7L1, MAD2L2, MIA3, NEK4, REST, CDC25A, MAT2A, CELF1, MAP3K7CL, TDRD10, DHX30, PABPC4, MTHFR, GLT8D1, NEK10, CSNK1G3, PROCR, CNTRL, TGOLN2, PHYHIP, SLC1A4, MPI, CYP1A1, PIK3C2B, KAT5, ZC2HC1C, SCAMP5, CALCRL, EXOC6B, HFE, PDE10A, PARP12, ARHGEF26, FHL3, TMBIM6, BLTP3A, SEMA3G, MOV10, VAMP5, ATG9B, P4HA2, GSTO2, LHFPL2, STK39, KIF3A, SFXN2, PEMT, SPATA25, DNTTIP1, SYNGR2, CAPZA1, RNF40, SNRPC, PHF19, PEX1, STX1B, INPP5B, PLCB1, REM1, MYLK2, KCMF1, CSPG5, ATF4, MDM4, HHAT, CCDC88A, PPCDC, RTRAF, PDXK, MAP3K11, GLS, SCAMP1, VAMP8, IPO9, DLST, MPHOSPH9, ILRUN, RASD1, TRAF1, CTSB, ARVCF, TM6SF1, PRKAG2, UBA5, ABCB9, PSMC3, CHID1, PDLIM4, CARF, BLK, FDFT1, HOXA2, SH3TC2, DNAJC13, PRKD3, ERG28, TMEM150A, CRTC2, WDR12, SUCO, WFDC3, GIMAP2, JCAD, SENP2, SNX17, RNPEP, MORF4L1, CDC42BPA, FAM167A, C5, TFPI, PALLD, BTBD10, ATP6V0A2, KAT8, MTRFR, ST7L, SLC4A1AP, INPP1, AP3M1, CEP68, MTCH2, NEIL2, CDK6, NADK, TMEM127, TBXAS1, GGCX, DRG2, DHX36, ACTR2, GLYCTK, ARID5A, SLCO2A1, LMOD1, IMP3, ACYP1, FURIN, SWAP70, HIBCH, MAP1LC3A, HSD3B7, SNX32, BMAL1, TANGO2, PSMD5, NEURL2, IL6R, RPL35, PLAU, KRT8, MAP4, FAM117B, CPEB4, TNRC6B, SCAMP2, PDCL, SRRM1, SHISA4, CEP164, AIDA, HSPA4, PPM1M, PTPRJ, C15orf40, KRTCAP3, FTSJ3, SF3A3, NDUFAF7, ZNF589, FAM219B, DNAJC27, MFSD6, PRKAR2B, ZNF668, NRBP1, WBP1L, MTF1, SLC4A7, PGF, SLC22A4, MYH7B, NGEF, ABLIM3, HOPX, SLC39A13, GCKR, ATP1B1, MMP24, C1QL4, UNC45A, RRP1, TUBG2, CAMSAP2, SMYD5, IRF1, IRAG1, SCAP, BECN1, DAB2IP, MYO15A, ARHGAP12, FAM133B, UBE2Q1, HIP1R, ARID3B, JPH2, CDKN2C, CIAO1, MAN2A2
